Paper: PMC11672772
Gene lists read by software from the paper's tables and supplementary files (Rummagene). Names were converted to human gene symbols, whatever the organism studied; row order is not kept.

Column: v1.xml-Table_1-genes
Genes (8): SERPINE1 VEGFA LDLR GAPDH CCL2 IGFBP6 MMP3 IGFBP5
